Paper: PMC11025471
Gene lists read by software from the paper's tables and supplementary files (Rummagene). Names were converted to human gene symbols, whatever the organism studied; row order is not kept.

Column: Table_1.docx-0-Unnamed_0
Genes (5): IFNG, IL10, IL1RN, IL6, TNF
